Gene lists read by software from the paper's tables and supplementary files (Rummagene). Names were converted to human gene symbols, whatever the organism studied; row order is not kept.

Genes (129): AKAP6, AKT3, ANK2, ANK3, ANKS1B, ASAP2, ATXN1, BAZ2B, CACNA1C, CACNA1D, CACNA2D1, CADM2, CADPS, CAMK2D, CDHR3, CEP126, CHI3L1, CLASP2, CRP, CTNNA2, CTNND2, DAB1, DACH1, DACH2, DEFB121, DLG2, DNAH12, DNM3, DOCK5, DPP10, DPYD, DSCAM, DSCAML1, ERC1, EXOC4, FBXL4, FBXL7, FGF14, FGF16, FGF8, FMN2, FOXN3, FRMD4B, GDAP1, GLIS3, GPM6A, GPR37, GRAMD2B, H2AC14, HOXD9, HS6ST3, ITPR1, JAKMIP2, KCNH7, KCNJ3, KCNS1, KLHL1, LARGE1, LMX1A, LRBA, LRMDA, LRP1B, LY6G6F, MAGEB2, MAGI1, MAML3, MAN2A1, MAP1LC3C, MAPK10, MAST4, MMP16, MTSS1, MYT1L, NAV3, NBEA, NCKAP5, NHLH2, NKAIN3, NKX1-2, NRG1, NRXN1, OC90, ODAM, OR2J2, OR9A4, PDE4D, PHF21A, PLCXD3, PLEKHA5, PPFIA2, PTPRD, PTPRT, RAB3C, RABGAP1L, RBFOX1, RBMS1, RCAN2, RERE, RFX3, RGS8, RICTOR, RIMBP2, RIMS2, ROR1, RORA, SDK1, SGCD, SLC22A31, SLC38A11, SNTG1, SORBS2, SOX5, SPAG16, SPINT4, ST18, STK32A, STXBP5L, SYT16, TMEM229A, TRPM3, TRPS1, TRPV6, ULBP2, UNC5D, UNC79, UNC80, ZBTB20, ZEB1, ZMAT4
Column: jci-136-204119-s067.xlsx-Table_2-si-cNMF1

Genes (189): ACTB, ACTG1, AGR2, ALDH1A1, APLP1, APOA1, APOA4, ARPC3, ATP1B1, ATP5F1B, ATP5F1E, ATP5IF1, ATP5MC2, ATP5PF, ATP6AP1, ATP6AP2, ATP6V0B, ATP6V0C, ATP6V1G1, B2M, BCAM, BEX1, BTF3, CALM1, CALM2, CALY, CBX6, CCND2, CD1C, CD59, CD63, CD81, CDHR5, CFL1, CHGA, CHGB, CKB, COX4I1, COX6A1, COX7C, CPE, CST3, CTLA4, DBI, DPP7, DSP, DYNLL2, EDF1, EEF1A1, EEF1G, EID1, EIF1, EIF4A1, EPCAM, F10, FAU, FEV, FTH1, FTL, FXYD3, GABARAP, GAPDH, GNAS, GPX3, H3-3A, H3-3B, HLA-A, HLA-B, HLA-C, HLA-E, HNRNPA1, HNRNPK, HSP90AA1, HSP90AB1, HSP90B1, HSPA5, HSPA8, HSPB1, HTRA1, IFI6, INS, IRX3, ITM2B, ITM2C, KCTD12, KLF16, KRT18, KRT8, KRTCAP2, LAMP1, LAMTOR5, LAPTM4A, LGALS3BP, LY6H, MARCKSL1, MDH2, MIF, MRFAP1, MT1E, MT1F, MT2A, MYL6, NDUFA1, NDUFA3, NDUFB10, NDUFB7, NDUFS5, NEDD8, NFE2L1, NPDC1, OAZ1, PARK7, PBXIP1, PCSK1, PCSK1N, PDIA3, PEBP1, PEG3, PFDN5, PFN1, PGRMC2, PHGR1, PPDPF, PPIA, PRDX1, PRDX5, PRG2, PRKAR1A, PSAP, PSMB4, PSME1, PTMA, PTMS, PTPRN, QDPR, RAB3B, RABAC1, REEP5, RNASEK, RUNDC3A, S100A10, S100A6, SARAF, SCG3, SCG5, SEC62, SELENOK, SERF2, SERINC1, SERPINA1, SET, SEZ6L2, SFRP1, SLC22A17, SPCS1, SPINT2, SRP14, SSR4, SUMO2, SUN5, SYT13, TAC1, TAGLN2, TCEAL2, TLE5, TM4SF5, TMBIM6, TMEM141, TMEM176A, TMEM176B, TMEM205, TMEM59, TMSB4X, TOMM7, TPI1, TPP1, TPT1, TRAPPC5, TSPAN3, TTR, UBB, UBC, UGT3A1, UQCR10, UQCR11, UQCRB, VAMP2, VTN, XBP1
Column: jci-136-204119-s067.xlsx-Table_2-si-cNMF2

Genes (133): ADGRE5, AHNAK, AHR, ALPK1, ANO6, ANTXR2, ANXA2, ARHGAP18, ARHGAP24, ATP10A, BACE2, BCL2, BMP2K, CSF2RB, CST6, DAPK2, DMD, DOCK4, EEPD1, EGFR, ENTPD1, EPB41L2, EPPIN, ETV6, FAM107B, FAT1, FFAR1, FHL2, FOXP2, GALNT7, GKN2, GPC6, GSN, GULP1, HOXA11, HOXC13, HSD3B2, HSPG2, HTR1F, IBSP, IFI16, IRAK3, ITGA6, ITGAV, ITPKB, JAG1, LATS2, LGALS3, LMO4, LRRK1, MAGEB3, MALRD1, MAP3K20, MBNL1, MBOAT1, MDFIC, MEF2C, MEIS2, MID1, MITF, MPDZ, MTAP, MTUS1, MYH9, MYO1E, MYOF, NDP, NEUROD4, NFIA, NFIB, NIBAN1, NR6A1, OR6C1, OSBPL1A, OSBPL3, OXR1, PAG1, PALLD, PCSK5, PEAK1, PHACTR2, PID1, PITPNC1, PLA2G4A, PLCE1, PLXDC1, PLXDC2, PMEPA1, PRAC2, PRKCE, PRKG1, PSD3, QTMAN, RAET1L, RERG, RFTN1, RIN3, RNF217, ROBO1, RUNX1, SASH1, SEMA3C, SH3RF1, SLC22A12, SLC4A4, SLC9A9, SRGAP1, SRGAP2, STK17B, SVIL, SYK, SYNE2, SYSRN, TANC1, TBR1, TCF4, TCL1A, TGFBR2, THSD4, TLE4, TLN2, TMSB4X, TPM1, TPM4, TRIM51, TVP23C, UACA, VAX1, VMP1, YAP1, ZBED2, ZEB2, ZNF704
Column: jci-136-204119-s067.xlsx-Table_2-si-cNMF3

Genes (171): AGBL4, AKT3, ANK3, ANKRD17, AOPEP, ARHGEF28, ARID1B, ATOSA, BAZ2B, BCKDHB, BRAF, BTRC, CACNA1D, CACNA2D3, CACNB2, CADPS, CAMK2D, CAPN7, CAPZA3, CCDC91, CCSER1, CDC42BPA, CEP126, CHST9, CLASP2, CNOT4, CNTN1, CNTN5, CPEB4, CPNE4, CRADD, CSRNP3, DENND1A, DENND4A, DMXL1, DPH6, DPP6, DTNA, EML5, EML6, EPC1, ERC1, ETNK1, EXOC4, FAAH2, FAM135A, FBXL17, FBXL4, FBXW7, FER, FGF12, FGF14, FMN1, FMN2, FNDC3A, FOCAD, GAGE12J, GGTLC1, GLIS3, GLS, GPC6, GPHN, GRIA3, GRIK2, GSK3B, HIVEP3, IMMP2L, JAKMIP2, JMJD1C, KCNB2, KCNMB2, KRT71, LPP, LRBA, MACROD2, MAGI1, MAGI2, MAML3, MAP2, MAP2K4, MAP4K3, MAP7, MAPK10, MBD5, MEIS2, METTL15, MON2, MSH3, N4BP2L2, NALCN, NALF1, NAV3, NBEA, NEBL, NLGN1, NOL4, NOVA1, NPAS3, NR3C2, NRCAM, NRXN1, OR52E6, PAM, PARD3, PCLO, PDE4D, PDE5A, PHF21A, PHTF2, PIAS1, PLCB4, PLCXD3, PPP1R9A, PPP3CA, PRKACB, PRSS58, PTBP2, PTK2, PTPRN2, R3HDM1, RABGAP1L, RBFOX2, RBM26, RELCH, REV3L, RFX6, RGS17, RGS7, RIMS2, RORA, RTN1, SAMD12, SDK1, SEC24D, SGCE, SGMS1, SLC25A27, SNAP25, SNTG1, SNX13, SORBS2, SOX5, SPAG16, SPANXN3, SRMS, ST18, STK33, STXBP5, STXBP5L, SYT14, TBC1D5, TBCK, TCF12, TMEM117, TMEM178B, TNIK, TNRC6A, TOX, TRIO, TTC8, UBR3, UBR5, UNC79, UNC80, VPS13A, VWC2L, WDFY2, WDFY3, XPR1, ZBTB20, ZCCHC7
Column: jci-136-204119-s067.xlsx-Table_3-p-cNMF1

Genes (192): ANAPC11, APLP1, ATP1B1, ATP5F1D, ATP5F1E, ATP5MC2, ATP5ME, ATP5MG, ATP5MJ, ATP5PD, ATP6AP1, ATP6AP2, ATP6V0B, ATP6V0C, ATP6V1F, ATP6V1G1, AURKAIP1, B2M, BEX1, BEX3, BSG, BTF3, C12orf57, CALM1, CALM2, CALR, CALY, CANX, CD59, CD63, CD81, CFL1, CHCHD2, CHGA, CHGB, CIRBP, CLU, COX4I1, COX5B, COX6A1, COX6B1, COX6C, COX7A2, COX7C, COX8A, CPE, CST3, CSTB, CTSD, CUTA, DPP7, DYNLL1, EDF1, EEF1A1, EEF1A2, EEF1B2, EEF1G, EEF2, EID1, EIF1, ELOB, EMC10, EPCAM, ERP29, FAU, FIS1, FTH1, FTL, FXYD2, GABARAP, GABARAPL2, GAPDH, GNAS, GPX4, GRN, GUK1, H3-3A, H3-3B, HINT1, HLA-A, HLA-B, HLA-C, HNRNPA1, HSP90AA1, HSP90AB1, HSP90B1, HSPA5, HSPA8, HSPB1, ITM2B, JTB, KDELR2, KRT18, KRTCAP2, LAMP1, LGALS3BP, LRPAP1, MIF, MRFAP1, MRPL51, MYDGF, MYL12B, MYL6, MZT2B, NACA, NDUFA1, NDUFA13, NDUFB10, NDUFB11, NDUFB2, NDUFB7, NDUFB9, NDUFC2, NDUFS5, NDUFS6, NENF, NICOL1, NME2, NOP53, NPM1, NUCLEOLIN, OAZ1, OS9, P4HB, PCSK1N, PDIA3, PEBP1, PFDN5, PFN1, PLD3, POLR2L, PPDPF, PPIA, PPIB, PRDX2, PRDX4, PRDX5, PSAP, PTMA, PTMS, PTPRN, QPCT, RABAC1, RACK1, RNASEK, SAP18, SARAF, SCG2, SCG3, SCG5, SDF2L1, SEC11C, SEC61G, SELENOW, SERF2, SET, SEZ6L2, SLC25A3, SLC25A5, SLC25A6, SNRPD2, SPCS1, SPINT2, SRP14, SSR4, SYT4, TFF3, TM4SF4, TMA7, TMBIM6, TMED2, TMED9, TMEM147, TMEM176A, TMEM176B, TMEM238, TMEM59, TMSB10, TMSB4X, TOMM7, TPI1, TPT1, TTR, TUBA1B, UBA52, UBB, UBC, UBL5, UQCR11, UQCRB, UQCRQ, VGF
Column: jci-136-204119-s067.xlsx-Table_3-p-cNMF2

Genes (182): ANLN, APOLD1, ARHGAP11A, ARHGAP11B, ARHGEF39, ARL6IP1, ASB15, ASF1B, ASPM, ATP8B3, AURKA, AURKB, BARD1, BIRC5, BORA, BRCA2, BRIP1, BUB1, BUB1B, C21orf58, CALM2, CCDC150, CCDC18, CCNA2, CCNB1, CCNB2, CCNF, CDC20, CDC25C, CDCA2, CDCA3, CDCA5, CDCA8, CDK1, CDK5RAP2, CDKN3, CENPA, CENPE, CENPF, CENPI, CENPK, CENPU, CENPW, CEP128, CEP152, CEP192, CEP55, CEP70, CIP2A, CIT, CKAP2, CKAP2L, CKAP5, CKS2, DBF4, DEPDC1, DEPDC1B, DIAPH3, DLGAP5, E2F7, ECT2, EME1, ESCO2, ESPL1, EXPH5, EZH2, FAM111A, FANCB, FANCI, FBXO43, FBXO5, FOXM1, FOXN4, G2E3, GAS2L3, GEN1, GINS1, GPSM2, GTSE1, H2AX, H2AZ2, H3C8, HJURP, HMGB2, HMMR, HP1BP3, IL1A, IQGAP3, JPT1, KIF11, KIF14, KIF15, KIF18A, KIF18B, KIF20A, KIF20B, KIF23, KIF24, KIF2C, KIF4A, KIFC1, KMT5A, KNL1, KNSTRN, KPNA2, LMNB1, MAD2L1, MELK, MIS18BP1, MKI67, MND1, MXD3, MYBL1, NAV2, NCAPD2, NCAPG, NCAPG2, NCAPH, NDC80, NDE1, NEIL3, NEK2, NEURL1B, NMU, NUF2, NUSAP1, OIP5, PARPBP, PBK, PIF1, PIMREG, PKMYT1, PLK1, PLK4, POC1A, POLQ, PPM1E, PRC1, PRR11, PSRC1, PTTG1, RACGAP1, RAD51AP1, RCCD1, RFC3, RFWD3, RGS3, RRM2, RTKN2, SACK1D, SCLT1, SGO1, SGO2, SHCBP1, SKA1, SKA3, SMC2, SMC4, SPAG5, SPC24, SPC25, SPDL1, STIL, STMN1, TACC3, TMPO, TMSB15A, TOP2A, TPX2, TROAP, TTK, TUBA1B, TUBA1C, TUBB4B, UBE2C, UBE2S, UBE2T, WDR62, WEE1, ZNF165, ZNF367, ZWINT
Column: jci-136-204119-s067.xlsx-Table_3-p-cNMF3

Genes (160): A2M, ACTB, ADGRF5, AEBP1, ANXA1, ARHGAP15, ARHGAP31, ARHGAP42, ATP10A, AXL, BCL2, BGN, BNC2, C7, CALCRL, CALD1, CAVIN1, CCN1, CCN2, CD74, CFH, CHST11, CLDN5, CLIC4, COL12A1, COL18A1, COL1A1, COL1A2, COL3A1, COL4A1, COL4A2, COL5A1, COL6A3, CRISPLD2, CT45A1, CYBA, DCN, DEFB125, DUSP1, EMP1, ENG, EPAS1, ERG, ERVV-1, ETS1, FBLN5, FBXL7, FLI1, FLNA, FLT1, FMNL3, FN1, GGT5, GSN, HCAR2, HLA-DPB1, HLA-E, HSPG2, IFI16, IFITM2, IFITM3, IFNG, IGFBP4, IGFBP7, IL4R, IRAK3, ITGA1, ITGA5, JAG1, KRT33B, KRT71, KRT73, KRT74, LAMA2, LAMA4, LCE1E, LDB2, LGALS16, LRRC32, LTBP1, LUM, MAGEA4, MAML2, MEF2C, MGP, MIXL1, MSN, MSRB3, MT2A, MYH9, MYL9, MYO1E, MYOF, NFATC1, NFIB, NIBAN1, NOTCH3, OR8J3, OSMR, PDGFD, PDGFRA, PDGFRB, PDLIM3, PECAM1, PLEKHG1, PLPP1, PLVAP, PLXDC2, POSTN, PREX2, PRKG1, PRR16, PRSS23, PTMA, PTPN14, PTPRB, PTPRC, PTPRG, RAPGEF5, RBMS1, RBMS3, RBPMS, RCSD1, RFTN1, SERPINE1, SERPINH1, SFRP2, SLC2A3, SPARC, SPARCL1, SPATA31J1, SPTBN1, SRGN, SULF1, TACC1, TBX2, TBXT, TCF4, TGFBR2, TGM2, THBS1, TIMP1, TIMP3, TMEM204, TMSB4X, TNFRSF1B, TNS1, TRIM64B, TSC22D3, TXNIP, UACA, VIM, WWTR1, XAF1, YBX3, ZEB2, ZFP36L1, ZFP36L2, ZFPM2, ZNF521
Column: jci-136-204119-s067.xlsx-Table_3-p-cNMF4

Paper: PMC13722396
